Paper: PMC9669639 (part 1 of 3)
Gene lists read by software from the paper's tables and supplementary files (Rummagene). Names were converted to human gene symbols, whatever the organism studied; row order is not kept.

Column: mmc2.xlsx-ctrl_d0-vs-ush1b_d0-Unnamed_1
Caption: identified at day 0, 7 weeks, 14 weeks, and 28 weeks, respectively (Figure 4A; **Table S4**)  Table S4. Bulk RNA-seq analysis, related to Figures 3 and 4
Genes (667): HNF1B, SRY, GPR143, RMND5B, IL33, TP53TG3D, CDH2, SOX8, BEX4, GTF2H2C, LOC105375817, TCEAL5, COL4A1, SPATC1L, SRC, ANO4, ZNF704, ZNF763, HLA-DRB5, MED14, TP53TG3B, CAPN2, ZNF600, ACOT9, TSTD1, HAS3, AHI1, MADCAM1, POLI, KLK8, SLC6A19, ALG13, PROS1, HABP2, MED12, FRMD1, GPX2, SDR42E1, RPS4Y1, DPYSL4, C5, CNGA4, CTPS2, SHROOM2, LPIN2, KLF11, NIFK, PDZD7, F10, SYNE3, MACROH2A1, ALPG, TTC28, PPM1B, PF4, DYRK3, XG, SLC16A2, COLEC10, USP9Y, ACTR8, PPFIBP2, SERF1B, PWP1, TBL1Y, FOXP4, SYT11, SLCO1B1, LOC400499, COL4A2, ETV4, C2orf78, ZNF398, BMP2, DNAJC15, SPATA31C2, SERF1A, ZNF251, SHFL, SLC9A9, KDM6A, NUP42, TCEAL9, METTL27, RAB9A, TAFA5, FBRS, TYRO3, SSTR3, NHERF1, TBC1D9, RPAP1, USP28, TCERG1L, ZNF568, ANKRD1, BEX3, ZNF114, MPI, CLDN18, EIF2S3, KIFC3, NTPCR, ATXN7L1, CYP27C1, ZNF829, AMMECR1, ZNF793, PDK3, GTF2E1, PRRG1, PIWIL2, WSB1, ST3GAL6, DNAJC19, POLR2J3, FOXA2, POLA1, UBA1, CDK16, SOCS3, SMS, ZNF835, SLC29A1, WNT3, HTR7, RAI1, SEMA5A, RPS4Y2, ARHGAP28, FAM135B, ZNF135, ZNF440, ST3GAL1, CST1, KDM5D, SLC30A8, WNT5A, LRRN2, TFE3, RRAS2, ZSCAN2, SNU13, SPIN3, TRMT9B, SH3BGR, PUDP, PCDHB12, ZNF528, TCEAL7, ATR, JADE1, TSR2, PIAS2, TXLNG, RMI1, VSIG10, GATA3, ZNF703, JARID2, PCDH10, LHFPL1, UBE2T, KITLG, IGDCC3, TSPAN14, HNF4A, GLT1D1, FLRT2, TMEM64, NAV1, ENTPD2, PLAAT5, GPC6, BTN2A2, HAVCR1, GABRD, ZSCAN1, FOXRED1, PSMG3, APOO, CST2, GOPC, SEPHS1, ZNF680, MORF4L2, SPDYC, TCEAL8, LEPROT, COL5A2, PNPLA4, MAGEA2B, ARHGAP24, CST4, GLS2, ZNF471, GARIN1B, ZXDA, FTSJ3, ZNF880, ENTR1, ALDH2, EIF1AX, CERS4, SMN1, ACTG1, GTPBP4, MAK16, PKIB, RAD21L1, CCDC152, NGFR, RPL9, JCAD, FZD2, PCDHA6, RNF168, SMAD6, SERPINE2, CHN1, HLA-C, TMEM132C, COMMD3, HPDL, PDP1, COL18A1, RNF152, IFTAP, SLC15A4, SNAI1, VIM, SPATA16, LHFPL2, PDCD1, TENM4, SCN7A, BEX5, APELA, HHIPL2, SYAP1, GALC, ZNF329, ABCA3, CHST2, DCUN1D5, ANKMY2, KLC3, EPOP, ZNF248, CRYZ, ZRSR2, RAB40A, PLXNA2, TBXT, IGFBP5, TP53TG3F, MAGEA4, COL20A1, M1AP, TTC38, HLA-DRB1, ZNF37A, LIMCH1, CD72, ANKLE1, BAMBI, ZNF208, WNT8A, BBS9, TMEM88, NLGN4Y, A2ML1, OSTM1, ZNF626, CDK14, ZNF454, KCNIP3, VGF, TTC3, RENBP, TDRD1, TLE7, ANKRD30B, CREB3L4, TPRG1L, IGFBP2, SVOPL, GPR153, NAP1L5, MYH14, CRTC3, TNFRSF10A, ST8SIA4, ZNF700, KDM4C, TCHP, CPSF1, ZSCAN18, TP53TG3C, RHBDD1, RASSF6, MAN2B2, ID2, CCKBR, SMIM24, ZNF585B, TNRC18, IL17RB, HTR1D, SENP2, PSKH2, SHISA6, TYW3, NAALAD2, RBM46, CHEK2, PDCD2, SMIM10L2A, POLR1B, MMEL1, USP11, CHCHD2, CCDC81, HLA-DQB1, SPHK2, ZFP28, GEMIN8, GYG2, CNTNAP2, CXorf38, SH2D2A, BMP10, WRAP73, LYNX1, NEK4, PDGFRA, FAM24B, LARGE1, RBBP7, NDUFAF7, QPCT, NCOA6, ZNF585A, TMEM125, NEB, NUP35, AKR1D1, APLNR, JAG2, ZNF667, LARP1B, EEIG2, NOG, ZNF721, C20orf203, MESP2, SPATA20, YPEL5, POMZP3, ADAM19, BACE1, NLRC3, FAM43A, MACROH2A2, FN1, SMN2, ZNF584, NRG2, FARP1, SP5, SLC52A3, IZUMO2, PC, SNAPC5, ZAP70, ZNF33B, FLYWCH1, SPATA31C1, THUMPD2, DPPA5, ARRDC4, VWDE, GEMIN2, MYL4, LRP8, PRKX, ECEL1, COL6A3, KEL, GATA4, CNKSR3, PRODH, TCEAL3, DOCK5, DDX25, TRIML2, SPIB, C2orf15, ZNF280B, USP9X, SMIM5, NKAPL, LRFN5, MAT1A, SLC12A7, SH3KBP1, STOX2, TCL1A, RNF187, TLN2, CRYBG1, PKD1L2, VENTX, TMEM132D, SLC39A8, ANGPT2, CEBPZOS, PIM2, ALPP, PCGF3, PTPRN2, ZNF561, PARP4, ZNF578, PRXL2B, SIPA1L2, CCDC92, RSPO3, GTF2H2, SOAT2, PAM, NUTM2D, ARHGAP40, PNCK, ERFE, FSCN1, CDX4, TCP11X1, LRAT, PRKD1, ATP6AP2, WDR46, KDM6B, DAZL, TBX3, IFITM2, ZNF506, ANGPT1, TRAPPC2, PNP, DPEP3, SDAD1, NRP2, MT1HL1, VWA5A, MAML3, ALKBH1, NPAP1, PRTG, HAND1, TNC, MBTPS2, RIMBP2, CITED2, DTX2, POU3F4, ZNF69, CDK6, AURKC, ZNF93, TBX1, IGSF1, S100Z, PHC2, MMP2, DPPA2, LSMEM2, DNAJC22, SDK1, RBM20, NAA38, EPB41L3, CER1, GSTO2, CPXM1, BMP5, TRPC6, NOC3L, PCGF6, TXNRD2, PMAIP1, TP53BP1, GATA6, MAGEA2, DMRTB1, TMSB4X, LRRC47, NAP1L3, ITIH5, TCEAL4, DIAPH2, GID8, DUSP6, GREB1L, COL19A1, PTPN4, TMEM185A, EIF1AY, KCNJ16, PLP1, ADCY8, HHAT, RAB12, RHOBTB3, RAG1, FAM76A, SLC5A9, TECRL, COL5A1, HAPLN1, ARRB1, SPSB2, SPTBN2, COLEC12, ARL4C, KLK5, SOAT1, MESP1, MAOB, ENC1, VMA22, SEMA6D, UTY, ACKR3, TBC1D19, RFX5, MAP7D2, HAS2, LAMA1, DLC1, FAM20A, HJV, ASMTL, NNAT, FCER2, IHH, ZNF676, SOX17, PRPS2, MT1G, FZD4, SLCO4A1, CBFA2T3, FLRT3, MID1IP1, GRAP, KATNAL2, BHLHE23, TP53TG3E, RGS5, DDX3Y, COL3A1, ALPK2, DDIT4, TTC19, TCEANC, SEMA3A, UTP6, LOC105375816, PLCE1, PAX8, EPHA4, GPR50, CDPF1, SYTL5, ZNF439, STX16, ZNF436, GNG2, PSMD10, UTF1, ALOX12B, ATG4D, FAM9C, RIMKLA, SLCO2A1, LIX1L, ZNF195, DYNAP, IQCB1, GDA, FSHR, ASPDH, NPPB, FNBP1, FZD10, GRTP1, ARL16, CTCFL, CFLAR, FUCA1, COMT, EXOSC2, THOC3, REPS2, EFNB1, ADCY6, AMOTL1, BCLAF3, SNAPC1, BIN1, TG, KLF15, MYL7, WLS, NLGN4X, EPHB3, ANG, TNFRSF19, CST3, NUTM2A, NEDD9, RDH8, ZAN, DOK4, GPC4, RPS26, GLIPR2, CAPRIN2, YAF2, ASXL1, NOC2L, PYGO1, S100A14, ADCK1, NEFH, FZD8, MEIOB, TCL1B, FBN2, TRMT10C, OFD1, LEF1, MDFI, SVIL, RGS10, CASK, DDX43, PRPF4, NIPSNAP2, DNAJB6, GRPR, TICAM1, APOA1, EVX1, SYNE4, MIXL1, RXRA, ZFY, TMSB4Y, LRIG3, USP3, HEG1, CTSE, COLEC11, GLIPR1L1, MRM1

Column: mmc2.xlsx-ctrl_w7-vs-ush1b_w7-Unnamed_1
Caption: identified at day 0, 7 weeks, 14 weeks, and 28 weeks, respectively (Figure 4A; **Table S4**)  Table S4. Bulk RNA-seq analysis, related to Figures 3 and 4
Genes (1600): TRIB3, FZD3, PODXL2, LRRC4C, LRRC4B, PLEK, AGO3, DNAJB4, IAPP, ERFE, TNFRSF1A, MBP, COPZ2, CNGA3, PARP9, MYO1C, GBP3, TYW3, ALG13, CIB2, IFIH1, FLRT2, TMEM132D, GPX8, PYCR1, CIAO3, OLFML2A, ASPN, CLDN11, TNNT2, TMED2, PCDHGA7, SLC46A3, RENBP, ETV4, TUBB4A, GTF2IRD2, NXPE4, SLC2A8, PRDM12, SRY, WARS1, PLEKHG3, IL1RAP, MYDGF, NTPCR, PMEL, CTSA, PDK3, WDR18, CD7, IARS1, SIRAL2, TMC7, CLIC3, ITGB5, JAM2, NCCRP1, FAM3B, NMD3, SHISAL1, TYRP1, CSAG3, LILRB2, LMNA, NEK7, POU3F4, MACROD1, LRRC45, EIF1AY, SLC2A10, TMEM164, STRC, JAKMIP1, HBEGF, WHRN, FOXRED1, PPP4R4, HMOX1, POLR2J3, TCEAL7, ZNF229, ARMCX2, CFHR1, TMSB4X, ACTG1, ACCS, TTC39C, GPR143, FERMT1, B2M, SLC18B1, EPB41L4B, MID1, SERPINB1, SLC25A23, SOX3, UPK3B, IL17RA, DDR2, TKTL1, BIVM, TMEM121B, AMIGO1, MGP, TGFB1I1, TMEM132C, LGI2, SERINC3, LRRC34, THBS2, CD55, NHERF1, SPRR2E, SLC35E2B, HSPB6, HID1, SLC34A2, TNFAIP8, CARD14, SYNE3, PSD2, STXBP6, FBXO32, ACTN1, ADAMTS9, PRSS33, MBOAT7, TMEM200C, CD164, CDH11, EPS8, MAOB, SLITRK2, PLLP, PCDHA6, GUCY1A1, SEMA6C, CCDC177, ZNF84, ZBTB7A, SLC25A29, CKAP4, KIAA1549L, BLACAT1, VLDLR, TMEM165, SH3D19, ARAP1, MAPRE3, MATN2, CREB3L1, MAP3K15, SCAMP5, ADAMTS4, ELL2, RNF6, RAB23, KCNN2, PURG, TFG, XDH, NPVF, MAPK4, C1S, CDK11A, HHIPL1, TMEM184B, TMEM8B, POFUT1, ALCAM, LOC102724334, FEZ1, ZFP92, MVP, ASPG, ARSI, MIA2, SLC22A23, SERINC2, TPM4, EHBP1L1, ANGPTL1, QPCT, GLDC, ZNF454, TNNI3, CFAP92, BMPER, LEMD1, PRPH, SEZ6, ATF4, CHD5, LDLRAD2, ELF4, QSOX1, ETS2, MAP2, PLPP3, VILL, ZRSR2, VCX, IFNLR1, RPN1, ITIH5, TAFA5, TP53TG3B, FHOD3, SAMD3, AP1S3, JPT1, ADGRA1, KCNE3, TMEM214, COL4A1, HSD17B4, CMTM6, RPS26, C1QTNF8, FST, PROCA1, EMILIN2, CSRNP1, KCNIP2, FABP7, PCYT1B, COL22A1, DNER, KDELR3, POLR3B, KCNQ4, MPPED2, NPTN, FXYD5, IGLON5, ST6GALNAC3, PAK3, IL2RG, BEX2, SRR, XBP1, RBM6, FBXL3, MST1R, STOM, F7, LPAR1, PCOLCE, DMD, YWHAE, TMED5, AKR1B10, SLC1A2, GLT1D1, MAGEE1, CHCHD2, HLX, FICD, NRP2, SFRP1, C17orf107, CTPS2, LMAN1, CX3CR1, DNAJB9, H2AC6, AFAP1, TRPV3, OFD1, CNOT12, KLHDC7B, PC, SERPINE3, CADM3, SLC30A8, GOT2, GLIPR1, DCST2, HSPB7, NPAS2, SOX1, FKBP10, ZNF439, TBC1D3L, RGS10, MYH9, MELTF, FYB2, EFEMP2, CXCL11, POLR3D, MLKL, VAX2, SP100, SYAP1, PHETA2, SCG5, CPQ, MGAT4C, IGSF21, SP140L, CCDC8, TMSB4Y, RHBG, GCSAM, CCND3, PGM2, ZNF667, NLGN3, PGGHG, PPP1R17, KRT4, SH3PXD2A, SSR3, CREB3L2, DKK2, SPEF2, SEC61A1, CCDC3, ARHGAP22, PTGER4, LDLRAP1, CRLS1, TMEM94, INHBE, JARID2, INPP5J, CYB561A3, UAP1L1, BCLAF3, LASP1, CD36, ZNF157, LGI3, KCNE4, CDH7, TP63, SLIT3, ROR2, PITX1, OTOR, VCX3B, OPLAH, CFAP91, KANTR, HLA-E, TCEA3, CHST8, TBC1D4, URAD, CASP8, TCIRG1, RNFT2, DTD2, DIRAS3, TMCO4, TOR1AIP1, TMEM74B, PTPRN2, PTPN18, NARF, TMEM185B, ATP6V1B1, CORO2B, CD46, ACTN4, SEZ6L2, FLT1, ARSJ, ZNF835, KDELR2, IL36R, COL4A6, GLMP, SFTPD, MAGEA2B, FNDC4, ARHGEF35, BNC2, PNMA8A, F10, SLC24A5, IRX3, SND1, ARNT2, TRPM3, CASP5, TTYH2, C22orf42, GRM1, CTSZ, HOXC4, TMEM35B, UGT2A1, ARHGEF28, RASGEF1C, TMEM107, TMEM187, EGF, KCNN3, ZNF528, B4GALNT3, PRPS1, ITGA11, MED14, AKAP5, KCNQ5, KIF26B, CACNG8, ANKRD30BL, ZNF700, IRAG2, BTC, WSB1, RRM1, FAM135B, NXF2, CTHRC1, MCTP2, HSD17B6, PRR14, HOXB2, CHSY3, ESYT2, DROSHA, ZNF75A, SRPX, MYH14, OSTF1, PAPSS2, GPR153, ZFY, SLC25A45, FAM181A, OSMR, SLC16A2, SAAL1, CES3, TBL2, LETM2, OLFML3, NECAP1, TPRG1L, UMAD1, TWF2, GPR50, UBE2Z, PACS2, OAT, B3GNT8, CAPG, KCNMA1, SLC7A4, GPC1, SVIP, HES7, TFPI2, SPON1, NPY, KLHDC8A, DDOST, DHX40, CASK, FAM107A, MAMLD1, LRRC25, ZNF626, GPR19, RTL9, AGBL5, SYN2, NIPSNAP2, EPHA6, SEL1L3, LGALSL, CCDC124, TMBIM1, RDM1, COQ10A, VRK1, ZNF506, MT-CYB, AMPH, RNF175, SCD5, LOXL3, UTP14C, CD99L2, KCNK10, CCDC163, RASGRP1, AZIN2, RFXAP, DPP7, CLEC4F, KCNC1, SLC11A2, DOCK3, TEKTIP1, VWA5B2, ALG2, FSTL3, PKN3, TCEAL3, HS6ST2, ADGRB1, CHPF2, AGTR1, CPSF1, RIPK1, MAGEA2, ZNF69, FAM24B, DKK1, TSTD1, TMIE, PLIN2, MARCKSL1, DDR1, MYADM, NLGN4Y, TCEANC, B4GALNT4, SGMS1, ASRGL1, QNG1, SLC31A2, SELPLG, KDR, LY96, LASP1NB, SRPRB, MAGEA4, ZNF585B, LHFPL1, LAMC3, VPS33B, SYNPO2, RAB9A, VGLL3, DUSP22, NXPH2, ANKRD13B, DPY19L2, APBB1IP, ASPNAT, THG1L, LGR6, OPRM1, EIF4E3, GRIK3, PLAGL1, ZFP42, ARL4D, MATCAP1, TMPRSS5, FBXO25, ZCCHC18, DNAJC22, NAALADL1, ASNS, ASF1A, PRLR, SBDS, CMKLR1, OSTC, EBF2, AMH, THNSL2, CAMK1, ALLC, PHYH, ITPR1, SPATS1, ELOVL5, XRCC4, PRDM11, TCEAL8, TBC1D7, SNX24, SOX11, OSR1, CACNG4, CXorf38, LDHC, LIN28A, PLSCR4, SEC62, REPS2, GARS1, LPA, CERCAM, TMEM106A, PSRC1, TMEM221, RASSF3, DISP1, RIN1, B4GALT1, ALDH3B1, NECTIN1, ARHGAP9, SACK1B, NELL1, PCDH18, ARL4C, SBNO2, ATL3, WWC3, RIMBP2, FEZF1, SCG2, LRRC59, FCGRT, DNASE1L1, SP8, ZIC2, ZC4H2, USP9X, C1QTNF3, MYC, SMN1, UNCX, SLC44A3, EBI3, ME1, PIANP, EMILIN1, IL18, PHACTR2, DCX, CLVS1, COL21A1, TP53TG3E, SMIM3, PODXL, IGSF1, CENPV, SARAF, ITPR2, LHX2, SESN2, NFKBIZ, AOC3, HPSE2, POMT1, ITGA7, MAN2A1, SSR1, ABHD6, POMZP3, STAT5A, PRDM15, XPOT, GOLGA8A, ERAP2, TMEM45A, BHLHE41, UGP2, LRCH2, SPARC, TIMM17B, LAMA2, AADAT, MED24, VCAN, ATG16L2, HLA-DRB5, FREM1, TCEAL1, ARHGAP23, ZDHHC11, CAV1, HS3ST4, HSDL1, CYP39A1, KANK2, RRBP1, MMP14, RNH1, UTY, SLITRK1, GLT8D2, ERP44, MAP7D2, TTC12, TMPRSS15, ATG4A, S100A6, ECHDC2, PNRC1, SOST, ANPEP, PRKX, CACNB2, GNG11, GAA, LY6H, EIF2S3, YWHAQ, IFTAP, IFNGR1, CCDC74A, PHACTR3, PPIC, CLINT1, PPFIBP2, GPC4, KCNIP1, ADM2, NR2E1, STMP1, NEIL2, CD300A, SMPDL3A, GATA6, GLS, CDH1, ST8SIA6, CXCL1, LRRC20, CRISPLD2, SGCA, SULT1B1, CENPVL1, NPY4R, RASGRF1, LOXL4, TMEM80, SLC39A9, KATNAL2, ANO5, NCOA4, GABRA5, VEPH1, FZD10, EIF1AX, KLF4, CCL4, MMP15, FSD1, CLDN10, CTRC, PARM1, MMP23B, GNA14, DDX3Y, LMCD1, SERPINH1, OS9, ZP3, FBXO8, PSCA, SHE, TMEM87A, EIF4EBP1, AVEN, DSC3, PLPP4, NHS, ZNF195, ZNF763, SLPI, FERMT2, TMED9, SMOC2, ZNF471, ANKH, KSR1, SLC16A14, DNAJC10, DSN1, WASHC2A, UBA1, ZNF793, CHRDL1, ATP6V0E2, MRGPRF, SUSD5, CDCP1, ARCN1, SLC33A1, SLCO1B1, SLC35F1, DHFR, NXF2B, HTATIP2, TBC1D8B, SPATC1L, LTBR, KLK11, FGF10, ZXDA, HMGB3, HHLA1, NUDT7, NEK4, GNB5, PGAP6, CHCHD6, CENPVL2, KCNN1, DENND1A, PID1, CCL18, IQGAP1, MMP19, CH25H, GJB3, PNPLA4, TXNRD2, CDO1, SERP2, SPART, ALPK2, PEX39, FILIP1L, MVB12B, DUSP7, SQSTM1, ASPHD2, SYNPO, PCDHA13, ADCY2, ADAMTS1, TMEM191B, SYCE1, SLC10A7, SLC10A3, PTGFR, VPS50, RAI14, IGFBP2, PRMT2IP, CLMP, CSTF3, TBC1D2B, LRRN4CL, BAALC, MAPK12, DHRS11, MT-ND3, NFX1, AXL, CDH4, NMRK1, SIK1, SLC9A1, SSC5D, GJD2, ZNF431, NAA10, SHC1, TTI1, PPOX, ITK, YARS1, ZSCAN18, HLA-DRB1, SHC3, TTYH1, CYBRD1, TENT5C, TSHZ3, GALNT13, TRMT61B, SERPINE2, ADAMTS7, CDC42EP1, SPCS2, CTXN1, CASTOR2, ADAM23, ISLR, RAC2, ZNF676, SNX21, GRIN3A, PPIB, WT1, IL6R, COQ3, MXRA8, ADCK1, ICAM4, TLR1, MACIR, SLC2A11, TOM1, RASSF1, GRM7, CYP2W1, ATG4D, RIDA, IFI44, PRKCG, PPM1M, CDC42BPA, FBLN2, RPS4Y2, TRIM73, BIRC7, HIBCH, COL16A1, FAAH2, NAIP, DLX3, ANXA4, SGCG, LIG1, VASP, PIPOX, LPO, GNAL, CD68, PRSS35, MCOLN3, GRIPAP1, CHRDL2, TFRC, TCP10L, MCF2L, POLA1, CCL22, DUSP10, TCP11X1, JUNB, SAR1A, OGFRL1, PTCHD1, FAM86B2, CCDC42, PKHD1L1, DPP4, MOAP1, ZFP28, BGN, ZNF829, DNAJC15, PRX, S100A10, NCKAP5L, PEX6, BRICD5, DAB2, HKDC1, ACTL6B, LRP1, SMARCA4, SYT11, PLD1, DPEP1, RAPSN, SH3GLB2, MYLIP, TNFRSF21, ST3GAL1, TMEM178A, SERF1A, SPRR2F, TMEM31, SLAIN1, RHPN1, TNS2, CARNS1, CDH15, SLC9A9, TSPO, EFR3B, PITX2, DTX1, PPP1R15A, PTGER2, FLOT2, NMI, VASN, TCEAL5, LGALS3BP, DMRTA1, VSTM4, RCN3, RGCC, SPEM2, SCN3B, ZCCHC9, NOVA2, PUDP, OSR2, SEMA5B, GTPBP2, POMGNT1, F3, AIF1L, FAM234B, CNTN4, ZNF135, SMKR1, SPMIP5, CNGA4, COMT, ARHGEF2, ZNF680, BNC1, ZSCAN1, CHST13, RPP25, PTPRT, PDHX, SLC13A3, MLXIPL, SLC25A27, TAGLN2, MLANA, PLOD3, RIIAD1, ZNF578, RMI1, FRMD5, PKP3, OTUB2, SPANXB1, COBLL1, SEZ6L, C3, RBM43, NLRC3, LRRC38, NDFIP2, TSPAN10, SERPINB9, APOO, CYSLTR2, TANK, ACSS1, ANO8, FAM167A, C9orf40, NAAA, TMEM87B, IFITM3, CAP1, PKP1, ZNF880, SLC9D1, TRAPPC2, MAP2K6, CAMK2N1, P3H3, VMA22, ACSL3, KCNK12, ZC3HAV1L, PRDX2, PDZRN3, ITGAL, BEX3, CEBPD, ENC1, KDM5D, PITRM1, CALHM2, LINGO2, REM1, MZT2A, MTHFD2, C11orf71, PDE1B, GEMIN8, CCDC57, FSIP2, ADAMTS5, ANXA8L1, CCDC152, GSTT2B, SLC38A2, ZCCHC24, LAMB1, CFH, FBXW7, SULT1C2, CELF3, TSLIG3A, SLC8A2, SMIM18, SLITRK4, TP53I11, PDE6A, PRPSAP2, KHDRBS3, TYSND1, SMIM45, WIPI1, NUPR1, ITPKA, LGALS8, VOPP1, HORMAD2, TMEM196, ZNF273, SELENOP, SLC39A8, ANKRD34B, COL17A1, WASF2, ANKRD30B, CYTL1, SORD, TIGD7, NRBF2, DES, B3GNT9, SPSB1, DSG2, PIGB, BAG2, KCTD6, NUP210, IL1RAPL2, GALNT2, PRICKLE1, TMEM59, YIPF5, ST8SIA5, SH2B3, DNAJC13, FAXC, BMPR1B, CLUL1, PLEKHG4B, RGS14, SLC39A14, HNMT, HLA-C, USP11, RBBP7, ERP27, LEPROT, PNMA3, MUC20, SLC17A7, BLZF1, EYA3, EHD2, C1R, WASF1, FRZB, ITGA3, SLC1A5, TMSB15A, FIBIN, SLC25A32, TYMP, RAB11FIP1, CCL4L2, MARCHF9, RFPL2, NPAS3, MAN2B2, ADAM10, SULT1A1, HEG1, NAE1, SYT3, LRRIQ3, ENPP1, BEX5, SAMD10, GYG2, RTP1, RPAP1, ABCB5, SLX1A, TRIM45, MISP3, JDP2, GRIK5, KHK, SMS, NELFCD, EMX2, SPPL2A, IGF2R, ZSWIM2, HERPUD1, RAB9B, IRS4, COL26A1, PIK3AP1, AP1S2, DTX2, DUSP23, CSPG4, JPH3, ATP1B2, CARD16, TRIB2, PXK, PLAT, CA5B, NMT1, BDKRB2, ETS1, FOXG1, PLP2, CSTPP1, PARVB, MGAT1, SCN5A, SIL1, CNTNAP5, PTGDS, FNDC3B, ATP6AP2, FKBP7, SMN2, SLC43A1, H2BC12, HEXA, NIBAN2, DRAM1, ST8SIA2, ZNF22, MRC2, UBE2T, PMM2, PCGF3, STT3A, CHMP1A, FAM53A, TP53TG3C, APLP1, CBLN2, PAPSS1, GPM6B, P3H1, SURF4, COL15A1, TRAPPC9, CPB1, SPRY2, EPRS1, CYP4V2, SERF1B, PHLDB2, VBP1, APP, SIPA1L1, EEIG1, SLC40A1, SLC39A4, CAVIN1, MFAP4, CHRM2, TCEAL4, ATP7B, DCBLD1, ZNF558, NEU1, SHISA6, VEGFD, SMIM11, NOVA1, CSRP1, SEC63, CNTN5, PIEZO1, MARCHF2, NEIL1, HLA-DQB1, FKBP14, GHR, ALDH1L2, CNTNAP3B, PAX8, INPP5E, KLF6, MEGF11, LMO2, HSPA2, CPZ, TNFAIP6, LYPD2, PRR16, ALDH5A1, DACT2, PRRC1, TMEM163, NIBAN1, CHN2, PGM3, FTL, PCDHB12, LAMC1, DNAH9, TRIM58, DCAF5, ZNF395, BEX4, TMEM243, CD24, PLEKHB1, ENHO, GTF2H1, TGFB1, TEX2, MORF4L2, LYPD1, NNAT, TNIP3, NUCB2, GALNT6, CABLES2, SPATA20, GAD1, BAIAP3, ZFP36, AMBN, NAP1L5, CEBPB, PAEP, AKNA, RRAGD, CMTM3, KLHDC9, TMEM151A, SLC7A7, PLTP, HOXB6, GSTO2, DCTD, SAMD14, CUX1, SHANK1, SH3KBP1, EFCAB14, NDEL1, DERL1, RPS4X, EPS8L1, RTP5, CBX1, LURAP1L, MARCHF3, SCRG1, HDC, KCNC3, LACC1, ANXA5, GJB5, SHROOM2, DSE, SHISA7, UBA7, PSMD10, IL7, OLFM2, RPS4Y1, TAF1C, TP53TG3F, LRRK2, LAS1L, SNX22, ANXA8, LSP1, VPS11, RHOU, CHMP3, MOB3B, ARSD, OGN, BTN2A2, SNCB, ZNF32, BDNF, CBFA2T3, TARS1, IFI44L, NUP93, PGA4, TRIP11, TAB3, NOX4, DNAJC21, REXO2, HDLBP, CRYZ, MGAT2, HPSE, SEC31A, CDK16, ESPNL, KCNK6, C2orf68, ABI3BP, CNTNAP2, GFPT2, TLR6, P4HA2, CD160, GABRA2, ARAP2, ADAMTS6, CHL1, C3orf52, LAPTM4A, TUNAR, TENT5A, ADPGK, TMEM200A, TES, PDE6D, DAPK1, NES, ZBTB8B, SECTM1, IRGQ, SNUPN, GRIA1, CEACAM3, MUC5B, TP53TG3D, SUMF1, GPR27, GBGT1, SAMD9, NLGN4X, TOR4A, YIPF2, NSG2, CABCOCO1, ATCAY, STAT6, PLEK2, PCDH10, BCO2, SRD5A3, DOK2, FLYWCH1, COL14A1, TMEFF2, CNIH1, ZNF846, PLN, SLC35B3, SERPINB12, SLC7A11, CSMD1, SLC15A4, MCOLN2, CITED2, CTDSP1, CASQ1, NFE2L1, PEAR1, KDM6A, SEC24D, FOXQ1, C21orf58, BEX1, SLC39A13, FBXO44, CYP2F1, MR1, SPP1, TSPAN33, CNTNAP4, PTPRO, SMCO3, NAP1L3, SEMA4F, SERTAD1, DTNB, OXGR1, TGFBR2, CTSB, MOCOS, TYR, BMP7, CRTAP, ARPC1B, GABRG2, ACKR4, PSMG3, PKP2, SEPTIN1, SLC25A15, SLC29A4, ARHGAP4, COL6A2, DSC1, RABGGTB, PLD3, TMEM39A, ZNF585A, FKBP6, DDX25, FLT3LG, DEGS1, FGF14, MEF2A, FMO4, ARX, HOXB7, ADAMTSL5, NDRG3, SELENOF, GAL3ST3, WASHC2C, TDO2, TCERG1L, SPRED3, SHISA2, EPSTI1, GRM8, PTK7, ADAMTS2, HTR7, CDK2, CSAG2, SALL1, AEBP1, BATF, P4HB, GRN, SNAP23, ATP8B2, KCNK1, CACNG7, NEK5, CISD1, HIP1R, LIMA1, DOC2A, UGDH, USO1, SPINK5, SMTNL2, PRDM16, FGFRL1, TMEM177, AKR1C3, STRADA, TMT1A, PCSK6, KCTD10, LPAR5, TXLNG, LYNX1, VSIG1, KCTD16, PLP1, TBX18, FKBP11, NR3C1, USP9Y, ADAMTS17, GXYLT2, MAN1A1, GPSM3, ITPRIPL2, PHF14, EDNRA, CEACAM1, ANKRD18B, TMEM119, TBL1Y, CLCN4, SLC17A5, NPNT, AHCYL2, WNT3A, TOMM34, FOSL2, TMEM145, PDPN, C17orf67, TMEM141, FAHD1, EFHD1, GSTT2, TMEM191C, ALPL, HOXB13, LCN12, RUNX1, MME, TBL1X, SLC5A12, EZH2, TCEAL2, CACNG2, DOK5, IGSF5, TRAM1, DZANK1, PRPS2, LRRC55, CLDN15, TMEM106C

Column: mmc2.xlsx-shared-DEGs-1-110-Unnamed_7
Caption: identified at day 0, 7 weeks, 14 weeks, and 28 weeks, respectively (Figure 4A; **Table S4**)  Table S4. Bulk RNA-seq analysis, related to Figures 3 and 4
Genes (82): CRYZ, DTX2, LYNX1, HLA-DRB5, UTY, PUDP, SHROOM2, TRAPPC2, VMA22, TP53TG3C, ZNF528, FLYWCH1, KDM5D, PRPS2, HLA-DRB1, TP53TG3B, BCLAF3, ZNF793, SPATA20, UBA1, PLP1, FZD10, TP53TG3F, TCERG1L, MAN2B2, APOO, GPC4, RBBP7, ZNF454, RENBP, SMN1, CTPS2, TP53TG3E, ZNF578, USP9Y, TAFA5, ZRSR2, MAP7D2, PRKX, ACTG1, ZFY, SHISA6, PCDHA6, GPR153, CCDC152, GSTO2, OFD1, TMSB4Y, SPATC1L, NNAT, USP11, NAP1L5, CPSF1, TSTD1, TP53TG3D, RPS4Y1, TCEAL3, SMN2, POMZP3, IGFBP2, COMT, SLC30A8, DNAJC15, EIF1AY, TBL1Y, CDK16, ADCK1, REPS2, RMI1, DDX3Y, FOXRED1, SMS, IGSF1, GYG2, ZNF585A, ATG4D, SH3KBP1, MAOB, PNPLA4, TCEANC, NLGN4Y, NLGN4X

Column: mmc2.xlsx-shared-DEGs-2-280-Unnamed_7
Caption: identified at day 0, 7 weeks, 14 weeks, and 28 weeks, respectively (Figure 4A; **Table S4**)  Table S4. Bulk RNA-seq analysis, related to Figures 3 and 4
Genes (242): MAP2K6, NFKBIZ, NAIP, NEK7, MEF2A, TOR4A, PEX6, SORD, SLC33A1, TMEM187, P3H3, DNAJB4, PTK7, WASF2, PIEZO1, TMEM196, ITPR2, PHACTR2, DNAJC13, PRSS35, PITRM1, BEX1, CAMK1, STAT6, LAMA2, TRAM1, KDR, ROR2, PRDX2, NDFIP2, FAHD1, VPS50, PCYT1B, TMBIM1, DTX1, EPS8, FBXO44, TBL1X, APLP1, POMT1, ZNF32, LY6H, CHMP1A, TMEM191C, ACTN1, ARSJ, FNDC4, TBC1D4, JPT1, ZNF22, COQ10A, IGLON5, SPSB1, PCDHGA7, TBC1D3L, PRKCG, DSE, CDH4, SAMD9, PROCA1, SMIM18, EFCAB14, GOT2, DCST2, MACROD1, DCAF5, SPPL2A, MT-ND3, MXRA8, SPART, NCKAP5L, GPC1, PPOX, IL1RAP, SLC25A23, MAN1A1, MARCHF2, TFRC, DTNB, ABI3BP, RTL9, PDE6A, MAPK12, CDH11, TMEM145, THNSL2, CBLN2, FBXL3, NPTN, MAPRE3, MYH9, OLFM2, AMH, ATP6V0E2, EHD2, HS3ST4, TSPAN33, CYP4V2, ZNF431, CASTOR2, RPS4X, CSTF3, CLINT1, ARAP1, CD99L2, IAPP, CAMK2N1, NSG2, LAMC1, CIAO3, KHK, NMD3, SBNO2, DNAJB9, ADAMTS1, ALPL, SRR, MLXIPL, GALNT13, SPEF2, SNAP23, VCX3B, CLMP, TUBB4A, ADAM10, TMEM191B, FAXC, MARCKSL1, ELL2, TES, EIF4EBP1, MARCHF9, HSPA2, LRRC20, CDK11A, TYSND1, MZT2A, MAN2A1, INPP5E, SLC13A3, ATG4A, SLX1A, NELFCD, MYO1C, KLHDC8A, CABLES2, PGAP6, SEPTIN1, CHST8, CSPG4, CACNG7, SLC38A2, LRRIQ3, GAA, HSD17B4, CALHM2, BTC, NAA10, CD46, CCDC124, H2AC6, VPS33B, MBOAT7, GALNT2, SOX3, TIMM17B, PTPN18, TMEM87A, MT-CYB, LGALS8, ENHO, PGGHG, SH3D19, RNFT2, ITPR1, ZP3, DSG2, PRR14, SLC25A15, PTPRT, DNAH9, CNTNAP5, SPINK5, LAMB1, SMIM45, C17orf107, ATCAY, TMEM87B, ST8SIA5, SSC5D, CD164, STMP1, SNCB, OPLAH, IL7, SAMD10, ITGB5, TEX2, APP, NAE1, TTYH1, SEMA5B, NIBAN2, C2orf68, EMILIN1, ANXA4, ANKRD30BL, ALLC, FNDC3B, KLHDC9, LMNA, CCDC163, B4GALT1, RNF6, TMEM74B, QSOX1, CISD1, CENPV, TIGD7, SGMS1, FSD1, LMAN1, ACTL6B, NEIL1, LRP1, ARHGAP4, NOVA1, EMILIN2, ARSD, VGLL3, IRGQ, TRIP11, PLSCR4, MUC5B, CSTPP1, SLC35E2B, TMEM184B, PTGFR, CMTM6, RAB23, AEBP1, VBP1
